Gene lists read by software from the paper's tables and supplementary files (Rummagene). Names were converted to human gene symbols, whatever the organism studied; row order is not kept.

Genes (6): TNFRSF17, ICAM1, SDC1, GPRC5D, CD38, FCRL5
Column: v1.xml-Table_1-Antigen

Paper: PMC8364865
